Gene lists read by software from the paper's tables and supplementary files (Rummagene). Names were converted to human gene symbols, whatever the organism studied; row order is not kept.

Genes (9): ATAD2, GATA3, GJB6, MAML2, MYO1G, PSEN2, RAB21, STAT5A, TRIM8
Column: main.nxml-Table_3-Gene

Paper: PMC12861004
